Paper: PMC12020852
Source: Rummagene, which extracts columns of genes from supplementary tables. Genes are given as human symbols even where the study used another organism, and not in the table's order.

Column: mmc2.xlsx-Sheet1-Supplementary_table_1_The_74_genes_analyzed_in_this_study_and_their_related_classifications
Genes (66): TFRC, UBE2T, IDO1, RPLP0, GZMB, PTP4A2, UBE2C, TBP, CXCL8, BIRC5, MMP11, HLA-DRA, GRB7, MKNK2, CD274, SULF2, ARG1, IL17A, IL12B, NOS2, HLA-B, LAG3, CENPF, IFNG, HLA-DRB1, PSMC4, CTLA4, CD8A, BCL11A, TBK1, PGR, ASPM, TGFB1, CXCL10, STMN1, CDC45, RPS27L, HLA-A, KIF2C, CCNB2, CCL5, CD4, MKI67, PDCD1, ERBB2, CXCL9, IFNB1, CEP55, PKMYT1, LIN9, CD8B, IL6, PDCD1LG2, IL2, PRC1, CD80, TNF, ESR1, MYBL2, BAG1, GAPDH, CDCA8, CCNB1, IL10, BCL2, PLK1
